Paper: PMC11319238
Source: Rummagene, which extracts columns of genes from supplementary tables. Genes are given as human symbols even where the study used another organism, and not in the table's order.

Column: CTM2-14-e1784.nxml-TABLE_2-Molecule
Genes (5): YTHDF2, YTHDC1, YTHDF1, YTHDC2, YTHDF3

Column: CTM2-14-e1784.nxml-TABLE_2-Target_mRNAs
Genes (18): TCF7, YAP1, HK2, CES2, PIK3R1, OTUB1, HSPH1, RANBP2, ETV5, ATF4, KCTD15, DUSP5, POU5F1, RBMS1, NOTCH1, PRSS8, FSTL5, JAK1
